Paper: PMC9232322
Gene lists read by software from the paper's tables and supplementary files (Rummagene). Names were converted to human gene symbols, whatever the organism studied; row order is not kept.

Column: JIR2022-2555647.nxml--Type
Caption: Therefore, we carried out further functional screening of these 11 genes, as detailed in **Table 2**  The candidate genes with downregulation ratio of >40% in mRNA after Thsd7a knockdownNCCCDC86CDC23MGLLPEF1RAB22ARAB3IPSCARA5SMCO4STARD7TBX3VAMP8
Genes (11): STARD7 MGLL VAMP8 PEF1 SMCO4 SCARA5 CCDC86 RAB22A TBX3 CDC23 RAB3IP
